Gene lists read by software from the paper's tables and supplementary files (Rummagene). Names were converted to human gene symbols, whatever the organism studied; row order is not kept.

Genes (8): CUBN, SERPINF1, COL3A1, SYN2, NPR1, BCHE, GAPDH, CCDC80
Column: 12864_2024_10995_MOESM1_ESM.xlsx-Sheet1-Gene_symbol

Genes (6): BCHE, SYN2, SERPINF1, COL3A1, NPR1, CUBN
Column: 12864_2024_10995_MOESM1_ESM.xlsx-Sheet3-CCDC80

Genes (606): CIDEA, CYP1A1, FKBP5, EFCC1, NTRK2, PID1, SYN2, MMP23B, PGLYRP3, ZYG11B, EVA1A, SPARC, RPP21, CMBL, TMEM164, ERI2, GNG7, TMEM144, ADAM12, CRNN, UGGT1, MFAP5, PPARG, TTLL1, RASSF9, NFIX, AADACL3, CHCHD6, CHML, PNMT, DENND5B, CUBN, SAMHD1, MTR, ITGBL1, HHIPL1, ADGRD1, SYNGAP1, B4GALT1, HLF, LURAP1, PKDCC, IGFBP5, C5AR2, SHPRH, SLC45A4, NPHS2, LRRC2, DUSP4, LMAN1L, CTHRC1, LGI1, PPP1R1B, ELOVL7, CCNJ, KLHL4, MGST1, ASPH, SETD7, RXRG, PTGR1, ATRNL1, FAT4, ACKR3, CAPN11, PDGFD, ADAMTS4, SELL, DOK6, LRRC3, ST8SIA4, CAMK4, SKAP2, LDB2, CMKLR2, SEPTIN3, EDAR, UPK3BL2, VAX2, COL6A5, PLD4, AR, NPFF, MT-ND4, ICA1, RHOU, HK2, CREB3L1, AKR1E2, PLA2G2C, SPON1, PLA2R1, NPR1, RPP30, HIF1A, ACSBG1, EIF2S3, PIGR, MMP27, FOLR3, EBF2, MED20, DPEP1, COL6A6, MT-CO3, ARMC12, ADGRA2, AUTS2, ZNF593, CROT, KRT24, ADGRL4, RENBP, POGLUT3, DTX4, EVA1C, MUSTN1, RCN1, CAPG, FAM168A, EDIL3, TCIM, TMEM26, FRMD7, PPM1E, NPTX2, PRRG1, APBB2, RDM1, PCDH18, FMO2, TNFRSF4, PRKAG3, TNFRSF18, SAPCD1, IL18, STARD4, AMACR, HECTD2, ADAMTS3, MT-ND1, GUSB, SLC4A8, IER3, SEL1L, NPY5R, EXD2, PRKAA2, ACO1, NTN3, S100A2, NT5E, NGFR, LRFN5, LRRC31, RHOD, SLC4A2, NID2, PAPSS2, SLC4A9, PHLDA2, SYDE2, MUC20, SPTB, LORICRIN, PIK3CB, S100A8, HSD17B1, ANGPTL5, KERA, CD5, TXLNB, MT-CYB, LOXL2, ZC2HC1B, GNS, PTPRS, RPL29, CLMP, ABCB4, SHISA7, MMP16, SLC2A13, LRAT, RAVER2, ZBTB7B, PLPP3, LOX, MGP, GRAMD2B, EFCAB9, PRKCI, ADAMTS15, ACSM1, FAM221A, CLHC1, RNF125, PRSS53, LIPE, CEACAM19, SLC4A7, CNFN, EHHADH, TMEM92, ADAMTS10, LRP3, MANBA, CALCRL, ZNF177, ATP12A, OTOGL, CKB, USP32, ABCA3, FBN1, SFXN2, SOCS7, C1QTNF6, RFTN2, GPX3, CDH7, NREP, SLC67A1, NHERF4, HACD2, FUT4, RIGI, NABP1, SOAT1, LINGO1, TRARG1, PI15, KY, FMO1, SLC30A3, ROBO2, CSTA, TNN, FOXN2, SNAP91, EEF2KMT, CMTM8, REEP6, FADS3, MT-CO2, RGS13, OSR1, EPAS1, MT-CO1, TEK, DRC1, PROX2, BPIFC, GPRC5B, ITGA4, FABP5, PIEZO2, MSH5, CYP7B1, CRISPLD2, GASK1B, SURF6, EBF4, MRPS25, S100A13, CCDC142, EPHB2, SLC16A6, COL7A1, PIK3C2G, MRPS26, RPL36A, DCST1, MT-ATP6, FASN, DNASE1L3, WDR97, TSPAN33, TIGD4, DHCR24, NR5A2, MT-ND5, NHLRC3, LGR5, GRIP1, PTGS2, COL1A1, RIMS2, IL1R2, ADAM33, SDK2, LAMA1, CHI3L2, FITM2, IL20RB, SYCP2, RHEBL1, C3, COL5A2, STRIP2, MT-ND4L, GRIN2C, CACNA1B, FA2H, LRRC17, ABCG8, COL15A1, HSCB, HOXD3, SLC46A3, OGN, APLNR, PLIN4, GREB1, KRT222, FOXI3, PDZD2, ZNF385B, ADAMTSL5, SELENOP, CPXM1, NAALAD2, ZSWIM9, PRSS27, ARSJ, APBA1, LOXL4, TPPP3, ST8SIA1, SLC14A1, DSG2, TNFSF10, SFRP5, TMC5, ELOVL5, ODAD1, TAF9B, TRIB3, MBOAT2, CSF2RB, FBL, NXPH3, ASPHD2, MAF, DIO1, ADAMTS12, PM20D1, FGF11, HSD11B1, ZNF827, GPR15LG, CFAP107, COL13A1, GRIN2D, SMTNL2, NUDT14, PNLDC1, NTN1, CORO2B, AGR2, ERICH3, CHAD, SUSD3, MINAR2, KLHL31, SLC7A6, CGREF1, MT-ND2, ETV6, MT-ND6, RGS7BP, XK, ACADL, COL6A2, CYB5A, FSTL1, PLIN1, GLIS2, OTOF, STAU2, ACOT9, IGSF10, GADD45G, OSGIN1, NLGN2, ACSL5, FLVCR1, SULT4A1, COL4A2, PAFAH2, FKBP9, SETBP1, TNNT2, SPATA18, ACAD8, CPZ, HOXA7, EEF1D, SCD, SF3B5, LTF, PCDH12, MFSD2A, SCRN1, SLCO2A1, MTCP1, B9D1, COL5A1, CIDEC, ITGB3, COL6A1, BEAN1, CES3, RPL28, ELN, DLK1, KANK4, FREM1, RPS12, AKR1D1, NINL, S100A9, EXOSC6, ITPKA, KIAA0319, GRIN1, COL6A3, NOVA1, CDH5, DLG4, HACL1, FBXL7, HYCC1, ABCG1, NEU3, C1R, NDP, MEIOB, SERPINE2, PDE9A, RFX2, ADAMTS19, HSPB6, ASIP, PDHA1, TCN1, SLC2A11, CCDC80, SECISBP2L, ADCYAP1R1, POU6F1, ATF7IP2, KCNK5, PALD1, FBLN2, SCN8A, WNT6, SMOC2, SLC35E4, CYP2S1, CLSTN3, NPNT, ZNF385D, FKBP7, PPIC, EFHB, POLR1G, COL1A2, AZGP1, ASPN, CAMTA2, NAAA, SYT17, GRIA1, C2CD4D, SLC19A1, FKBP1B, ZNF333, PSMG4, UCN3, SH2D4A, RRAD, HSD17B12, IGF2, RARRES1, ALPK1, RERGL, IGF1, TRIL, COL4A1, PDE4C, NES, TLCD2, LRP2, LBHD1, SELENOI, CLIC5, NAPB, PCOLCE, ARG1, MMP2, GNAL, STAR, FBN2, ETV5, RPL9, VPREB3, ENPP5, DTYMK, KCNJ3, GRK4, MAN2A1, CD300LG, SERPINH1, ACSL6, NID1, ZDHHC15, SLC7A10, MRPL41, BCL9L, TRIM4, NPY1R, SGCD, CREG1, ABI3BP, GPX7, EEF1A2, BCHE, TMTC2, S100B, MICU3, ECHDC3, ZNF391, ATP8A2, KPLCE, EPB41L3, SDS, ADAMTS2, RNASEH2C, HTRA1, MTX3, TBC1D24, OLFML2A, ALX3, ADIG, PEX13, ALDH6A1, HYCC2, INSIG2, COL28A1, COL3A1, ATP5MK, CEACAM16, TBX3, ARPP21, LRRC66, CCDC8, CD248, COL21A1, CLEC11A, LAMA4, VEGFA, B4GALT6, MYORG, SERPINF1, CD48, OXTR, LDAH, TRAM2, MT-ATP8, SLC39A10, ANKRD24, GALNT8, MMRN1, SOCS3, ATP11C, ANKRD33B, GUCY1B1, SLC22A5, HES2, NAV3, ACSL1, COL24A1, IVD, HMGCS1, IL17REL, LAMC3, MAGEL2, TDRD5, PIK3R1, CXCR4, HAS2, LRATD1, MRPL23, NAPEPLD, TRIM9, NEXN, ABHD5, CYP2B6, ACACB, RETSAT, RHOB, AXDND1, GABRA3, SLC16A5, SOD2
Column: 12864_2024_10995_MOESM3_ESM.xlsx-HG_vs_HNDG-Gene_symbol

Genes (63): SELENOP, PPARG, IGFBP5, LCE6A, SELENOI, ADGRD1, HYCC2, ADGRA2, LRATD1, TLCD4, CMKLR2, IL36G, TUBB3, KRT17, NME2, INSIG2, MT2A, GNS, NAT1, TRARG1, CHRDL1, TUBA4A, GUCY1B1, SERPINA1, CYB5A, HYCC1, SCD, ADGRL4, IFIT1, FGFR3, CACNA1H, SCGB2A2, POGLUT3, TMPRSS11F, CXCL6, HSD17B6, ZFY, ABCA9, PTGS2, SLPI, SYT15, HACD2, VNN2, ODAD1, FAS, UGT1A1, CNTN5, GRAMD2B, RIGI, MAOB, GASK1B, NHERF4, SOD2, ACOT4, MYORG, PINLYP, APOL6, MS4A7, GLB1L3, POLR1G, ACOT13, MOGAT2, LIPE
Column: 12864_2024_10995_MOESM3_ESM.xlsx-HG_vs_HNDG-Aliaes

Genes (593): RAVER2, MYORG, SLC16A5, COL7A1, GRIA1, STRIP2, NUDT14, HSCB, RPS12, C2CD4D, DUSP4, COL4A1, ICA1, ATRNL1, MMP2, ABI3BP, NPY1R, KIAA0319, PIK3CB, RPL28, OSR1, CAMK4, SERPINE2, PIEZO2, FRMD7, CEACAM16, C1QTNF6, RNF125, COL1A1, NAALAD2, CTHRC1, PLPP3, BEAN1, PNMT, XK, SLC46A3, CDH7, SLC4A9, CHI3L2, MED20, HSD11B1, S100A13, INSIG2, PPM1E, IL20RB, REEP6, HES2, TMEM144, RENBP, RPL36A, LGR5, SHPRH, FASN, S100A2, RFTN2, HOXA7, B9D1, FOXN2, SLCO2A1, TBX3, DHCR24, TRAM2, IER3, NPTX2, ZC2HC1B, PDHA1, RPL9, SLC67A1, AXDND1, FAM221A, TXLNB, TTLL1, ACSBG1, SLC4A2, OTOGL, COL1A2, LGI1, HOXD3, NID1, PRKCI, PAPSS2, TBC1D24, EVA1C, ZNF385B, HYCC2, PIK3R1, RIMS2, ERI2, EFCAB9, IL1R2, EEF1D, PPIC, SERPINF1, MAN2A1, LMAN1L, SETBP1, COL28A1, MSH5, TRARG1, C1R, LOXL4, ABCA3, HSD17B12, DSG2, FADS3, TMC5, FAT4, BCHE, DCST1, WNT6, PALD1, ACSL5, ADGRD1, IGFBP5, ETV6, PRSS53, EIF2S3, B4GALT1, APLNR, ADAMTS10, POU6F1, LIPE, NGFR, SOD2, TRIM4, NINL, LAMA4, UGGT1, SLC7A6, SCN8A, NPHS2, ALX3, ADAMTS15, ETV5, TNNT2, FUT4, COL6A3, ARG1, DTYMK, MMP23B, NPNT, HLF, LRRC66, SLC39A10, ZNF593, GADD45G, CSTA, PLIN1, NEXN, MICU3, GALNT8, ACKR3, KANK4, SGCD, ABCB4, TCN1, PTGS2, HTRA1, OGN, PDE9A, FA2H, RHOB, CCNJ, SULT4A1, MMRN1, SAMHD1, SLC14A1, MT-ND2, FBN2, TMEM26, MFAP5, NAPB, LOXL2, MT-ND4, SLC45A4, FMO2, RXRG, ACSL1, IVD, COL6A6, HK2, NFIX, MRPL23, ROBO2, TPPP3, KCNJ3, MT-ATP8, DTX4, BPIFC, GASK1B, FSTL1, ADIG, DENND5B, POGLUT3, ITGA4, NEU3, MT-ATP6, ZNF827, NLGN2, MRPS26, HSD17B1, NPR1, PROX2, NHLRC3, TSPAN33, PEX13, CORO2B, HAS2, DOK6, SFRP5, ENPP5, AZGP1, RFX2, NTRK2, SDS, COL6A5, PLIN4, C3, SOAT1, EBF2, NTN3, PTPRS, CAPG, SLC4A8, ASPHD2, GLIS2, CIDEC, EEF1A2, SAPCD1, PRKAG3, HYCC1, STARD4, SNAP91, ARPP21, ACACB, TMTC2, MFSD2A, CUBN, CREG1, ADGRA2, PDGFD, GRIN2C, ACADL, ST8SIA4, SPATA18, CREB3L1, SERPINH1, CACNA1B, RHOD, ZYG11B, PTGR1, SEL1L, PID1, ACSL6, USP32, FREM1, CCDC142, AR, GREB1, GPX3, PGLYRP3, TNFSF10, KLHL31, KLHL4, EHHADH, ZNF385D, MTCP1, CMKLR2, PIGR, ADAM33, MTR, TNFRSF4, COL3A1, ADAMTS3, ZNF177, IL18, RHOU, RASSF9, ACSM1, SFXN2, GRIN2D, OSGIN1, GRIN1, KRT222, LDAH, LAMA1, LAMC3, AKR1E2, B4GALT6, MRPS25, MGST1, MT-ND1, EFHB, CHCHD6, GPRC5B, RIGI, LRP3, MAGEL2, CD300LG, HECTD2, RCN1, MANBA, CRISPLD2, TLCD2, ADAM12, NTN1, DPEP1, LINGO1, HIF1A, WDR97, SOCS7, FMO1, TNFRSF18, ARMC12, GNS, COL6A1, ALPK1, NAAA, CALCRL, RGS13, ECHDC3, SOCS3, DRC1, SCRN1, CYB5A, SLC4A7, ADAMTS12, CD48, CAPN11, SYDE2, CAMTA2, MEIOB, HSPB6, MRPL41, PSMG4, EXOSC6, ASPN, SUSD3, FBL, COL24A1, RPP30, GRK4, ACAD8, CCDC8, ZNF391, LRFN5, S100B, CRNN, ASIP, COL15A1, CNFN, GRIP1, EXD2, DLG4, SECISBP2L, RPP21, ITGB3, CLIC5, PCOLCE, CLHC1, SLC22A5, STAU2, PLA2G2C, MT-ND4L, MT-CO1, MMP27, NAPEPLD, LRATD1, ABCG8, NT5E, BCL9L, IL17REL, SKAP2, ZNF333, FKBP5, HMGCS1, GABRA3, MT-CO2, PNLDC1, FABP5, SELENOI, UCN3, ABHD5, ADAMTS2, ZBTB7B, SCD, PLA2R1, MT-ND5, SYNGAP1, IGSF10, APBA1, FOXI3, MGP, LBHD1, NPFF, GPX7, MT-CO3, PCDH18, TMEM92, CCDC80, VEGFA, CLEC11A, HHIPL1, TAF9B, LRP2, PPP1R1B, ADGRL4, SLC7A10, AUTS2, ADAMTS19, MBOAT2, SF3B5, POLR1G, RNASEH2C, RHEBL1, PIK3C2G, FLVCR1, SPON1, ATF7IP2, GUCY1B1, PI15, TRIM9, NXPH3, VPREB3, ACO1, ATP8A2, HACL1, IGF1, EPAS1, RGS7BP, TDRD5, MUC20, PHLDA2, IGF2, CES3, SLC2A13, SYN2, PDE4C, TNN, SDK2, ATP12A, PRSS27, SMTNL2, PCDH12, SYT17, NOVA1, LTF, CPXM1, FKBP1B, FITM2, COL21A1, CHAD, EFCC1, CMBL, FGF11, SYCP2, RETSAT, ALDH6A1, SPTB, LURAP1, EBF4, CEACAM19, MTX3, HACD2, PM20D1, ODAD1, ELOVL5, COL5A2, SURF6, TMEM164, PDZD2, ADAMTSL5, S100A9, ST8SIA1, ADAMTS4, FAM168A, ABCG1, CKB, AADACL3, CD5, CD248, CHML, KRT24, EDAR, SLC35E4, DLK1, EEF2KMT, NAV3, CPZ, SELENOP, ARSJ, S100A8, SETD7, COL13A1, EVA1A, NPY5R, C5AR2, DIO1, NR5A2, PLD4, PPARG, LOX, TRIL, EPHB2, SLC30A3, NDP, SELL, VAX2, MAF, ACOT9, CMTM8, KERA, ZDHHC15, ATP5MK, ANGPTL5, LRRC2, KY, SPARC, ANKRD24, SLC19A1, CXCR4, CSF2RB, FKBP7, SLC16A6, NES, LDB2, MT-CYB, LRRC31, CDH5, GNAL, LRRC17, RPL29, GUSB, RERGL, COL4A2, PKDCC, DNASE1L3, FBLN2, COL5A1, LRAT, NREP, EDIL3, RDM1, RRAD, GNG7, ELN, AKR1D1, PAFAH2, KCNK5, AGR2, ASPH, SMOC2, SHISA7, MT-ND6, MMP16, ATP11C, LRRC3, ADCYAP1R1, MINAR2, GRAMD2B, PRKAA2, CIDEA, FBN1, EPB41L3, COL6A2, OTOF, ELOVL7, TEK, APBB2, AMACR, SLC2A11, CGREF1, ITGBL1, MUSTN1, CLMP, TRIB3, ITPKA, NHERF4, FKBP9, NID2, OLFML2A, FBXL7, CLSTN3, STAR, CROT, NABP1, SH2D4A, PRRG1, OXTR, ANKRD33B, TIGD4, RARRES1, ERICH3
Column: 12864_2024_10995_MOESM3_ESM.xlsx-HG_vs_HNDG-Gene_name

Genes (164): PEX5L, COL1A1, CAPN11, DCST1, SMPDL3B, WDR97, GPR15LG, S100A8, RCN1, OXTR, FGFBP1, LRP2, ATP5MK, ERICH3, ZNF385B, PAPSS2, CD5, CCN3, LXN, RARRES1, C1QTNF6, SDS, COL1A2, CSF1R, CTHRC1, NREP, MMP23B, MINAR2, SYT17, SUSD4, PHLDA2, GLCCI1, PDGFD, CEACAM19, FA2H, CD74, CPZ, CPNE6, MLANA, SLC7A10, CX3CR1, WDFY4, EEPD1, ADAMTS19, KPLCE, CHGB, ASPHD2, STAR, CCDC160, KLK9, CYP2S1, GCHFR, CSTA, CHI3L2, NTRK2, LCP1, IL22RA1, THYN1, ARHGDIG, ALPK1, LTF, SLC37A2, TSPEAR, COL3A1, ADIG, ABCA3, CRISP3, ACAD8, QPCT, KLHL31, PTPRS, ITGBL1, SYCP2L, LRRC17, AGR2, ZBED3, IL1A, COQ2, SH2D4A, MYH7B, RHOU, KIAA0319, FCGRT, KLK5, PAX6, PRSS27, CYP1A1, COLEC12, SULT4A1, PPM1E, OTOP3, CYP2B6, LGI1, PENK, SLC46A2, GPX3, LST1, CAMK2B, SLC17A9, ABCC1, ENPP3, PDE4C, S100A9, ROBO4, COL6A5, GADD45G, FOXI3, CLSTN3, CD53, DUSP4, MMP27, MTR, BCHE, EPHA10, TRPM1, TBX19, CLEC11A, RGS10, SERHL2, KCNA3, GABRA3, AIF1, NAT16, SLCO2A1, SYN2, SPARC, HACL1, RIMS2, SERPINE2, CCDC80, ACSBG1, ANGPTL8, PLA2R1, NPR1, EBF4, RERGL, ATP12A, MSRA, CIDEA, SERPINF1, SOCS3, DPEP1, CES3, ZNF177, ADAMTS2, CUBN, PLXNC1, LEAP2, BPIFC, APOD, CLMP, PPIC, DRC1, KANK4, SLC24A3, LOXL4, PLD4, IGF1, PCBD1, KIT, SPINK9, LBH, ELN, GLDC
Column: 12864_2024_10995_MOESM3_ESM.xlsx-YDMG_vs_HNDG-Gene_symbol

Genes (158): RGS10, AGR2, OXTR, SLC37A2, IL22RA1, KIT, LTF, CX3CR1, CUBN, CD53, SULT4A1, CRISP3, ATP5MK, COL3A1, SLC46A2, THYN1, EPHA10, ARHGDIG, SERHL2, PPM1E, NAT16, HACL1, LOXL4, CAMK2B, DCST1, RERGL, LGI1, AIF1, PAX6, TBX19, SPARC, PAPSS2, SERPINE2, SDS, SMPDL3B, CAPN11, C1QTNF6, IGF1, ABCA3, KANK4, GLCCI1, CCDC160, GABRA3, CLEC11A, CLMP, KCNA3, QPCT, ROBO4, GADD45G, ZNF385B, SLC17A9, LRP2, ADAMTS19, PHLDA2, ERICH3, COLEC12, PEX5L, KLK5, KLHL31, CHGB, ADIG, S100A8, SYT17, ANGPTL8, PLA2R1, PLXNC1, ENPP3, ZBED3, TSPEAR, PDE4C, LCP1, FCGRT, MINAR2, PENK, LEAP2, NPR1, NTRK2, BPIFC, RIMS2, DPEP1, SLCO2A1, KLK9, SYN2, GPX3, ZNF177, CSF1R, S100A9, ACAD8, RARRES1, MSRA, CPZ, ADAMTS2, DRC1, MMP27, ALPK1, LXN, CD74, SH2D4A, RHOU, CIDEA, CLSTN3, GCHFR, WDR97, SOCS3, GLDC, ASPHD2, MLANA, ABCC1, DUSP4, RCN1, CCDC80, COL6A5, FA2H, TRPM1, OTOP3, PRSS27, APOD, MYH7B, CTHRC1, KIAA0319, EEPD1, MMP23B, WDFY4, COL1A2, ITGBL1, CES3, CEACAM19, COQ2, COL1A1, CPNE6, SPINK9, PLD4, ACSBG1, PPIC, EBF4, FOXI3, SLC7A10, ELN, PCBD1, SUSD4, NREP, LST1, CSTA, CHI3L2, PDGFD, SERPINF1, BCHE, SLC24A3, IL1A, ATP12A, LRRC17, MTR, CD5, STAR, SYCP2L, FGFBP1, LBH, PTPRS
Column: 12864_2024_10995_MOESM3_ESM.xlsx-YDMG_vs_HNDG-Gene_name

Genes (63): BCL9L, NDUFAF8, TGIF2, RPSA, EEF2KMT, MT-CO2, ZMAT5, ZC3HAV1L, POU6F1, MT-ATP6, GRIA1, CCDC142, BTC, SLC2A3, JMJD8, CILP, MT-ND5, ETV5, CSF2RB, NAPB, ALDH6A1, C5AR2, TAF9B, LAPTM5, IL1A, MT-ND4, MRPL23, RPL9, MRPL41, CHID1, B4GALT1, ANGPTL8, MT-ND6, KLHDC4, SYCP2L, POP4, CCL21, MTCP1, WDR38, DLK1, MT-ND1, GUCY1B1, FOXN2, EPAS1, ATRX, RPS21, MT-CO3, EME2, ZNF333, MT-ND4L, SPON1, LAMP3, TRIM9, NDUFA13, SH3KBP1, MT-ATP8, FCSK, OLFML2A, LRATD1, MT-ND2, MT-CO1, MT-CYB, EEF1D
Column: 12864_2024_10995_MOESM3_ESM.xlsx-HG_vs_YDMG-Gene_symbol; 12864_2024_10995_MOESM3_ESM.xlsx-HG_vs_YDMG-Gene_name

Genes (8): LGALS7B, TMPRSS11F, MT2A, SLPI, GUCY1B1, LRATD1, MPEG1, FCSK
Column: 12864_2024_10995_MOESM3_ESM.xlsx-HG_vs_YDMG-Aliaes

Genes (77): CTHRC1, PAPSS2, MTR, MMP23B, ACSBG1, ELN, DPEP1, COL1A1, SPARC, RIMS2, RCN1, SULT4A1, KLHL31, ZNF177, RARRES1, ALPK1, SYN2, CPZ, COL6A5, SYT17, ADAMTS2, SLC7A10, LRP2, KANK4, COL3A1, WDR97, PDE4C, LGI1, CES3, MINAR2, SDS, RERGL, STAR, ASPHD2, CAPN11, SLCO2A1, C1QTNF6, GADD45G, RHOU, DUSP4, ACAD8, ITGBL1, IGF1, NTRK2, PPM1E, ZNF385B, CCDC80, AGR2, LOXL4, BCHE, PLA2R1, CLMP, CYP2B6, LRRC17, DCST1, PTPRS, OXTR, HACL1, PDGFD, ADAMTS19, DRC1, COL1A2, SERPINF1, KIAA0319, NREP, CLSTN3, MMP27, CLEC11A, ABCA3, CIDEA, ADIG, FOXI3, EBF4, CUBN, PPIC, SERPINE2, NPR1
Column: 12864_2024_10995_MOESM4_ESM.xlsx-Shared_genes-gene_symbol

Genes (7): SERPINF1, CUBN, COL3A1, BCHE, CCDC80, NPR1, SYN2
Column: 12864_2024_10995_MOESM5_ESM.xlsx-Sheet1-Unnamed_0

Genes (1021): SHTN1, ADGRL2, CCNQ, ATP5MC1, ANKHD1, SERPINB9, NSD3, SDR16C5, SBF1, ATP5MC3, IL36G, MICOS10, CBY2, NTAQ1, HACD3, CCN1, P3H1, DCC, PCDH19, PRELID3B, GNAQ, NEURL1, DNAAF4, RETREG3, TMPRSS11E, NAA60, MS4A5, SNU13, SIGLEC6, CASTOR2, ASMT, CACNA1E, INKA2, ADGRL4, TUT4, FYB1, IFI27L2, MRE11, IFNB1, ZNF585A, HASPIN, TMEM121B, FGFR3, CHRDL1, ZNF383, TAFA5, SLC22A1, KRT17, AMELY, TENT2, RPRD1B, CRACDL, TMPRSS11F, SKIC3, ZNF688, CABP4, KLRK1, SAXO4, HERC2, GPRASP2, CEP83, PRNP, SHOX, HMBS, CA13, ADGRF3, IFT22, RANBP2, NHERF2, SMIM43, MINDY1, POLR1F, ACP4, FDX2, ODAD2, SVBP, RIPOR3, CFAP43, CAVIN2, PLPBP, SLC36A3, CATSPERT, LMNTD1, APBA2, NOCT, ZNF549, SELENOS, STN1, RTL9, LRRC75A, BORCS5, TYW1, ACKR2, ZNF546, TRIM5, INF2, SPINK6, NPM1, RPS17, GARIN2, CNMD, ADH6, HDHD5, VIRMA, FGD1, JPT1, GATD1, ADGRG2, NME2, PGAP4, REST, CLU, FABP1, ZNF529, GARIN1A, DENND11, MUCL3, TCAF1, PPP4R3A, ZNF474, N4BP2, TENT4A, ZNF875, P3H3, PLAAT5, PRKN, POLR1G, ATP5PF, DDT, PCDHAC2, TNS2, MMUT, DSC2, ATP5F1D, KLF15, COQ8B, P4HA2, GOLM2, RASA4, MTERF1, AADACL4, CCL2, CALHM5, MYH3, CEP20, RTL6, TTLL3, ZNF544, GALNT4, LARS1, ANKRD26, METTL25B, CLDN24, PODNL1, PLAAT3, TRIM69, CCR2, ITPRID2, MESD, ARSH, AP3S2, CLEC2B, SPIN2B, PPARG, TMPRSS11B, PHB1, NTMT2, RPL17, CFAP44, SCAND3, JRK, DOP1A, PNLIPRP1, MAN2B2, ADGRG3, PCDHB15, CST9, SPAG16, ABTB3, PRXL2C, CLEC4A, ENTREP2, TENT5C, P3H2, FCMR, USP18, ESS2, ZNF211, DENND10, HJV, RNASE7, LGALS7B, CLEC2A, POGLUT3, UGT1A1, ATP5PO, ADSS1, HARS1, PWWP3B, CYP11A1, ZCCHC18, MYH4, PIP4P2, PABIR2, GPRASP3, BORCS8, CXCL8, PRDM11, CCN4, VPS50, AKR7A2, ATP5MG, MTCL1, NUP58, NUDT11, NIFK, NIPSNAP2, PRSS21, PRXL2B, CCDC183, HACD4, MEIOSIN, ZBTB18, JCAD, SLC22A6, KRT71, POLR1H, CAVIN4, TAFA3, C21orf140, ZNF627, CASTOR1, KRT16, LRRC9, ADSS2, ACOT13, GCN1, CKMT1B, RESF1, NXPE4, COQ8A, TLCD3A, ZFY, ITGAD, CYB5A, SAXO2, CFAP57, HEPH, KRT76, LUC7L2, ESPN, ZNF713, CALHM4, KLK1, VSIG8, ADGRB2, MBOAT2, TENT4B, KALRN, NARS1, ADGRG7, ADGRD1, ATP5MF, UQCRC2, LRATD1, SPECC1, DYNLT2B, C8G, ZKSCAN8, ITPRID1, CFAP70, ERO1A, MAOB, SDHAF3, IFT25, CRYGD, DIPK1A, ZNF75A, DMAC1, ODAD1, NALF1, ZFTRAF1, PXYLP1, ADGRF4, PABIR1, SPMAP2L, VCAM1, PTCHD4, IL36A, ZNG1A, ELOC, PCDHB2, PPP6R3, FSIP1, LNPK, ATOSB, GZMH, PGAP6, KIRREL1, GNAS, PLAU, INTS14, RUNDC3B, TAFA2, TRARG1, SLC36A1, MTREX, DARS1, UFD1, KDM7A, XCL1, ADGRG6, PKM, SLPI, ADGRG4, MTERF3, PRIMPOL, BUD23, NEMP2, SURF1, GARIN5A, PLAAT1, TLCD5, KRT72, PIP4P1, LY75, JADE3, ZNF677, SAXO1, AFG2A, ACKR1, SELENON, RNASE4, PTGR3, ECHDC2, SELENOP, CST3, RETREG2, LDHC, PNMA8B, MTERF2, TUT7, ZNF354B, METAP1D, RBM14, SCGB2A2, HBQ1, SIRPB2, ATP1A4, NBL1, RBP1, MACF1, ADGRG1, SPP1, SLC2A5, ODAD3, FLACC1, TAS2R4, GPHRA, NHERF4, CCL8, RELCH, SLC66A3, ADGRA3, ALG13, PRAMEF12, SLC16A13, ACE, DNAAF10, GASK1B, NIBAN3, TENT5A, PJVK, DYNC2I2, IARS1, PEDS1, MTMR8, ANTKMT, SLC26A3, SERPINB2, TARS1, YAE1, ABRAXAS1, FABP12, CFAP52, CRPPA, PTGDS, MYH7, ATP13A2, NIBAN2, APOBEC3A, SERPINA6, IFITM3, MIA2, UBL7, PAGR1, CILK1, CALCB, ANOS1, NAT1, SLC11A1, SEC14L4, MRTFA, MOGAT3, PSME3IP1, CCL14, DNAI3, CXCL1, CFAP91, POR, KASH5, ADGRE3, PYCARD, ESX1, NALF2, FBXO6, RASGEF1B, KRT85, PDE1C, AMY2A, ATP5ME, CAVIN1, DMBT1, KRT73, SARAF, INSYN2B, LHFPL7, CCL4, SERPINB13, LINS1, TAFA4, PCDHB4, PCDH8, CFAP119, ICE2, CIMIP2A, ELOB, RIOX2, NIBAN1, PNPLA2, MTHFS, CEACAM6, LIPJ, GSDMA, CRIPTO, ITGB2, PPP4R3B, MAST4, CIMAP1C, MRGPRD, EPRS1, DYNLT2, ZNF227, SCHIP1, AOC3, TMEM45A, HMGN4, PILRA, ACTR2, CIMAP1A, DDX4, SLF2, TIMM23, GTF2H2, TAMALIN, ZNF112, LCE6A, CFAP45, ARSD, CEP126, SOD2, TMEM14C, CCN5, CRAMP1, FAM234B, PLOD1, TKFC, MIDEAS, SLC66A1, LILRB5, SULT1C4, BCL2L2, PYCR3, H3-3A, STAT5A, SLFN12L, POGLUT2, DNAAF11, BICRA, HTR3E, ZNF577, FNTB, VSTM1, ATP5IF1, CPLANE2, KRT26, PRXL2A, NXPE2, NHERF1, PUDP, GRAMD4, MYL12B, TAS2R16, ZNF195, GIMAP5, MRTFB, ZNF234, D2HGDH, KISS1R, B3GLCT, UBE2E2, ACP3, ARMCX6, ZNF345, TCP11X2, MEGF6, METTL27, CLDN22, SKIC8, SLC2A1, BICRAL, IFT56, ABCA9, CYBRD1, NAPRT, MINDY3, DNAAF6, CSKMT, MYL11, TMPRSS11A, INKA1, GSTA3, AFG1L, VPS26C, ENTR1, LYZL1, DMAC2L, SMIM11, YARS1, NSD2, ELP1, CGAS, EPX, GSDMD, UGT3A2, SLC25A2, LTBR, ZNRD2, ADGRV1, RARRES2, CCL11, ZCCHC12, SLC2A4, STAB1, BHMT2, CAVIN3, RPS6KB1, SLF1, NOP53, COP1, GCNT2, KSR1, SIGLEC8, LGALS12, AIM2, TF, SETMAR, ATP5F1C, GNMT, CLTRN, LAMB2, CRYBG2, GALNT17, CIPC, SERPINB8, CIMIP4, OXCT2, RTF2, CD1D, DYNLT5, PDPR, PTGS2, MEAK7, MEPCE, TRIM34, DIPK1C, CA2, TRA2B, SLC7A13, KRT28, BMAL1, IL12A, SLC49A3, ATP1A2, CECR2, CCNY, SELENOI, IDI1, GASK1A, MINDY2, CDK11B, SPMAP2, LGALS9, AIF1, LRATD2, GFUS, BABAM2, OAS2, ADGRG5, DUSP29, NEMP1, SYT15, PAICS, ATP5F1A, PABPC1L2B, PIDD1, IRAG2, ARHGEF18, ERICH2, TUBG2, NUP42, LIPE, CEP43, GBA1, SSC4D, MACO1, KIZ, CCN6, ADGRE1, MYMK, TNNI3K, ADH5, ATP5F1E, RIDA, LHFPL6, SLC25A6, MINDY4, GUCY1A1, JADE1, VNN2, GSTA2, ABRAXAS2, SLCO1B3, CNTN5, MT2A, ZNF772, TEKT4, TLCD4, ELOA, GBP4, ZYG11A, SLC66A2, NOS1AP, TENT5B, CEMIP2, GNS, CCL23, INTS6L, AADACL2, ACTR1A, C1RL, GARIN4, TAFA1, SLC9B1, DMAC2, EEF1AKMT3, GATB, TUBA4A, SGK3, KIF6, AARSD1, CENPU, RIGI, ZNF135, CTSG, UGT1A3, BLOC1S6, QSOX2, SHISAL2A, HSD17B6, SMN1, CRIP2, LDAF1, ALOX15B, FBXO44, FAS, ATP5PB, RDH14, CIMAP1B, HACD2, PRELID3A, WASHC3, CMKLR2, BTBD8, XPNPEP2, ESR1, GOLGA8A, IFNL3, SQOR, AGO4, FCGR2B, IFIT1, CRACR2A, TRIM39, SCN1A, CIP2A, ZFP28, BLTP3B, P3H4, BTN2A1, HS3ST3B1, OGA, GLB1L3, FMO3, KBTBD6, SHLD2, LDHA, IQCN, CPA1, CCR1, ZNF814, JADE2, IL13, ELAPOR1, APOL6, A2M, PCDHB6, PMP2, IGFBP3, SLC6A12, CHMP3, CHST6, DNAJC25, SHISAL1, COA7, MOB4, ARFGEF3, DCAF12L2, CARS1, ATOSA, INSIG2, IGFBP5, IFIH1, FADS2, WAPL, FAM234A, CCN2, INTS11, RNASE9, GBA3, ADAM32, VARS1, ZNF699, ENTREP1, RPS4X, JCHAIN, HP, TMT1B, SANBR, BHMT, SIGLEC14, ENTREP3, TLE5, DEGS1, CIMIP2B, IHO1, SKIC2, SELENOW, TLNRD1, TUBB3, HAVCR1, BLTP3A, ZNF226, SLC2A12, HTR3C, SOHLH2, TOR1AIP2, SPMIP9, ARSL, AMY2B, OBI1, ALOX15, DRC7, IL1RAPL1, FLVCR2, GPAT4, BPNT2, MICU1, SPACA5, XKR6, TRMT9B, LCN8, ADGRB3, CYRIB, RPL34, TAS2R3, CST8, SACS, TLCD3B, SPATA31A3, GUCY1B1, ZNF649, CFAP58, MTA1, AARS1, DYNLT4, MS4A7, CABIN1, HSPA1L, MTSS2, DNAI4, SLC11A2, NLRP7, DENND2B, UTP25, ERO1B, SATL1, SLC49A4, ENO2, MPEG1, ERICH6, RSPH14, CSTB, ACADM, CRACD, GLB1L2, OVCH1, CELA2A, CIBAR2, GSTP1, RARS1, FABP2, PRDM9, DDX19B, WASHC1, SPATA3, INTS13, MRGPRX2, ZNF397, CIMAP3, ZNF81, DHX58, G6PC1, POU2AF3, OOEP, CNTNAP3, CCNP, SLC15A2, GARIN5B, KRTAP9-2, UGT2A1, WARS1, ZBTB16, ADGRF5, TENM2, PIMREG, AFG2B, ADA2, GRAMD2A, ERICH6B, NPVF, POM121, PCDHA12, ADGRB1, VCPKMT, SAA4, ATP5MC2, C1QTNF12, UBE2E1, CENATAC, MED1, H3-3B, ZUP1, ZKSCAN1, RIPOR1, SPMIP8, TIMP1, METTL13, CFAP210, NPY4R, CAV1, RDH16, DCT, PPAN, TOGARAM1, BMAL2, CLXN, MINDY4B, TLE1, ACTRT1, FCRL2, SHISAL2B, FLG2, FABP3, DIPK1B, MMP14, SERPINA1, SPMIP1, RTL8C, CORT, YJU2, WDR87, PPIA, KARS1, PALS1, KRTAP11-1, ZPR1, PLIN2, NNMT, CTNNB1, BOLA2, RIPOR2, HYCC2, NOMO1, ATP5F1B, DCXR, ZNF35, MYF5, ADGRL1, ACOT4, CYP3A4, MIX23, CRABP1, ATPSCKMT, RTL5, ZNF689, FBH1, RBP2, GET3, RLF, CPTP, LYSET, HEXD, ADPRS, SCML1, EIPR1, UBE2K, ODAD4, NDST4, POMC, TOGARAM2, GBP2, MYORG, CACNA1H, CERT1, ZNF134, ELAPOR2, SCD, FCSK, ARK2C, PTHLH, TUBA1B, CIAO3, RIC1, CPA4, RAB29, CRACR2B, IL6, NPAT, SEC14L6, PCTP, TARS3, GCNA, LTO1, ACTB, GZMB, ZFP92, NT5C1B, DNAAF5, LEFTY2, RBM4B, ZNF558, CFAP53, MAN1B1, PLXNB2, ATP5PD, CYRIA, CXCL6, SULT1A1, BCOR, ZNF418, URGCP, CD1C, KIT, GRAMD2B, CEMIP, NAP1L3, TRIM64, FAHD2A, HRNR, SCML2, NAA38, RO60, GHRH, CEP295, SPINK5, DOP1B, HACD1, GARIN1B, AOX1, ZNF77, HYCC1, CIAO2B, ADGRA2, ZNF555, GET1, IRAG1, PRPS1, HMGA2, PNMA8A, RXYLT1, CIAO2A, PTK2, CFAP92, FABP4, MDP1, SULT1E1, MOGAT2, CFAP251, ZNF616, PINLYP
Column: 12864_2024_10995_MOESM8_ESM.xlsx-FPKM-Alias; 12864_2024_10995_MOESM8_ESM.xlsx-read_count-Unnamed_3

Paper: PMC11556019
